Source: Rummagene, which extracts columns of genes from supplementary tables. Genes are given as human symbols even where the study used another organism, and not in the table's order.

Genes (7): CDC25A U2AF1 ENDOG POLD1 CCNB1 MFNG IL10
Column: pas-47-849.pdf-7-CDKN2C

Paper: PMC10348620
